Paper: PMC6332484
Source: Rummagene, which extracts columns of genes from supplementary tables. Genes are given as human symbols even where the study used another organism, and not in the table's order.

Column: ijmsv16p0023.nxml--Unnamed_0
Genes (6): TNFRSF11B SPP1 TNFSF11 SOST IL6 DKK1
